Paper: PMC4872072 (part 1 of 3)
Gene lists read by software from the paper's tables and supplementary files (Rummagene). Names were converted to human gene symbols, whatever the organism studied; row order is not kept.

Column: supp_gkv1519_nar-01887-x-2015-File008.xlsx-Sheet1-TSS_gene
Caption: SUPPLEMENTARY DATA
Genes (1672): FSTL5, BCKDHB, RNF213, IFIT5, FAM222B, TBC1D5, TASOR2, PLCG1, GRB2, SCRN2, MMP28, POLR3GL, NR2C2AP, PRRG4, PCSK4, CRCP, CHD8, ZNF774, CCDC177, LEPROTL1, ANKRD45, UBR5, MAP2K1, TPK1, ZNF879, OGA, GPR68, P2RY6, GOLIM4, CDK7, ZNF546, STARD5, RBX1, SLC10A7, IFRD2, DLL1, ATP9B, TPM1, SOCS7, XK, SLC9A7, STXBP6, FAM50A, IMP3, RINT1, MINDY2, SETBP1, TUBA1A, DUSP14, RTL8B, PBDC1, GUCA2B, N4BP3, ASAH1, SNN, ZNF81, B3GALNT2, CCDC57, STOML2, USP51, FAM131A, BEND3, PDE4DIP, EHD1, ABL1, CASP7, MED8, ADGRE3, CTBP1, VWA5A, GPC4, RAD52, NEK6, MMP17, MT1G, FBN1, N4BP2L2, CXCR3, TMT1A, CAPRIN2, SRSF7, FOXD1, DTNA, OLIG3, SNU13, GASK1A, SYCP2L, PPP1R12A, ATP6V0D1, AHCYL1, FPR1, CFLAR, CDH4, OGT, RPS12, HES6, SLC2A5, THAP11, SLC2A11, CHPT1, RPL41, TANC1, MX1, TATDN1, POPDC2, AURKB, EBF1, ADAM17, BRCA2, WRAP73, PQBP1, SUDS3, GALNT7, CD8A, PRIM2, CENPL, UNC13D, FCHO1, STUB1, MAGEB2, ARMCX6, FAM234B, TMEM243, MECR, ARHGEF7, SLC22A16, SLC17A6, CXCR5, WBP2, RECK, MFNG, ABCG1, MSI2, DHRS3, EPC1, ATG3, CA8, CYP2S1, BMPR2, BEX5, SLC45A4, CREB3L3, MEX3D, PRKD2, CITED1, PHACTR3, ECHDC1, RSPO2, TBL1XR1, TSLIG3C, STYK1, KIF3B, TMEM201, RNF150, ZMYM3, ODAD4, FGR, RAD51D, LIPC, NDUFA11, SEL1L3, ZNF518A, TSKU, BIVM, GMNN, ODAD3, RUSC2, SSRP1, LRP12, RHOBTB1, PNKD, ATP8B4, YPEL5, CTSF, DTD2, DGKQ, AIFM2, PNP, FBXL13, FAM32A, AMOTL2, BRF2, STARD13, PPOX, G3BP1, KIAA0825, PEDS1, CCNO, AHCTF1, PTGR3, MELK, KLF12, MCCC1, EXOG, RRAS2, ZNF93, TMEM181, SNTB1, GMDS, ACOT7, SARNP, RRBP1, NOPCHAP1, GOLGB1, SNURF, EPS8L1, NXPH1, MORC4, DYRK2, ADSS1, SMPD1, VKORC1, RTN2, WDR74, GPR180, KCNG1, ABCC1, GBGT1, TMED4, POLR3A, ARHGAP44, MRPL35, GPR176, OSMR, PCK2, MRTFA, CSTF3, ADAMTS19, DIP2A, UBXN1, CCDC186, FBXO32, NATD1, SIX2, ENTR1, ANKRD13A, RPS8, SH2D5, UBL5, AMER1, UBXN6, HNRNPUL1, TPD52L2, PAQR3, SFMBT2, MOCS2, DUSP12, CPEB3, MTFMT, RPL36A, HRH3, RPS15A, TGM5, REXO1, RAB5A, CEP112, ATP5MG, POC1A, DENND1A, HS3ST4, L2HGDH, PSMG3, EMC4, NEXMIF, MAFK, GPR137B, SEMA6A, PRELID3B, POMT1, TIMM8A, CNTRL, SH3PXD2A, NUP155, ZSWIM5, TGIF1, ULK4, TMEM200B, CHD7, OTOP2, P2RX7, MORN1, ZNF586, CCDC38, UBE2Q1, HACD2, RNF26, ATP5MC1, HMCES, GEMIN2, KPNA3, CMTM8, SKA1, WNT11, FN3K, TREX1, NPR3, CHD1L, G0S2, SHMT2, NRSN2, PHACTR2, CSPG5, KIAA0232, ADAM22, SLC67A1, CHLSN, SLC27A1, DOLK, TMEM62, TRMT10C, BIN2, SNRPF, SERINC2, TCEAL1, ETNPPL, RGS2, METRN, EPSTI1, MAP7, SPPL3, PLCL1, JUP, HSPA12A, E4F1, DOCK4, ZNF346, MMD, CAP1, PFDN1, KDM2A, RNF19B, IKBIP, CNPY3, CDKN1C, UVRAG, RPL36AL, GPR27, BEX4, B3GAT2, TPPP3, TMEM37, TNFRSF11A, ST3GAL1, ZNF18, NCOR1, G6PC3, ZNF35, FOXL2, KIAA1586, ARHGAP4, CHST1, TM4SF19, ANKRD2, CDCA7, PAPLN, ZNF443, DGKZ, NR2F1, SDHAF1, NPHS2, CISD3, SUMO2, NHLRC3, DPYSL3, KLF9, MSH6, CCDC171, HOXA10, RPP30, LRPPRC, AFF3, RALGAPB, STING1, KDELR2, KBTBD7, SDC4, ALKBH3, PPP2R3C, ALG10, LPAR3, SLFN5, POM121C, MSANTD4, LAMP3, CELF5, USP39, IMPDH1, DYNLT2B, ZNF519, ANO3, LEKR1, ANKMY2, DCSTAMP, ACSL3, PPP2CB, ARFGEF2, CIMAP1C, ARID1A, GFUS, SNIP1, TNFAIP8, ONECUT1, BRCA1, PTPN4, TM9SF2, CDC7, OTULINL, SUGP2, BLOC1S2, PIEZO1, ITGB5, ARMH4, MYO19, DEDD, RPL12, MIF, ANO5, PLEC, STARD10, PSD, RASSF2, TEAD1, PGBD1, RASAL3, GALE, KCNS3, MED28, NT5M, SCMH1, KLHDC9, HELQ, SAT2, SPNS2, SLC22A15, D2HGDH, SMIM29, MOGAT3, KLF13, PSMB3, TPD52L1, CCDC32, ZBTB4, SPATC1L, IPO13, VEGFC, TRIM11, MMP25, CYB5R4, DDX31, EDF1, BBX, KIAA0319L, AGMAT, ELMOD2, RASGRP4, UMPS, M6PR, RECQL5, TCERG1, CD79A, KLF3, DTNBP1, DGAT1, SDAD1, SH3BP5L, GGT1, U2AF2, MED7, AP2A1, CTSS, FAM174B, OSBPL9, MAFF, ZNF737, PPP1R10, TMEM147, PPT2, TRAK2, PRPS1, TENT5A, TMEM161A, MAML1, BTF3, KISS1R, PTK7, GDF7, CENPK, PLXNC1, PAXIP1, GNA14, HPS4, TPCN2, COPS9, ATL1, SMAP2, TDP2, GULP1, RPS24, DECR1, PPP5C, KATNB1, PDGFRB, TTLL12, CLASP2, ZCCHC10, TSEN2, SEC31A, GAD1, G2E3, SEZ6L, FMN1, PCDHGB7, DKK2, SERPINE1, GNAL, IFNAR1, TMEM230, MROH6, ACAT1, MRI1, GALNT12, RASSF3, CACNB2, DDOST, ZDHHC5, SLC35F3, RYK, ZNF331, YIPF3, RXFP3, MTRF1, YES1, GALNT18, NME2, SDC3, TRIB2, MED22, SEC23A, RAB26, MICA, FZD7, MAP1LC3B2, AK5, NDUFS4, NPAS3, BTG4, RANBP10, ATP5PD, TUBA1C, SNRPG, NRF1, EHD4, PPP1R11, CCHCR1, FOXE3, C18orf32, SUCLA2, ORAI2, MAPK7, FASTK, ATP1A4, RRAS, NUBPL, CMIP, LAMTOR1, HOXB9, SLCO5A1, YIPF4, ACTR5, ZNF451, TXNDC5, HJURP, STEAP3, H2BC21, RCSD1, FHIP1B, PIGP, NFIA, MYOZ1, ERAL1, ADAR, ARHGAP19, IL16, PFKP, CIRSR, ZNF514, GSTA4, RTL8A, STAT1, PIGM, RPL35, PPP2R5E, ACTR6, DGKA, TAOK2, ZBED8, HSPA13, TMEM129, OCRL, CLMN, STARD3, MCEE, CDK2AP1, SGPL1, GBP4, YLPM1, SLC25A4, CXXC5, IFT38, INTS6, VAMP4, C2orf68, TRIM44, PCDH20, HTT, LIMD1, TAF5L, ALDH6A1, DLX3, LAS1L, SIN3A, PALLD, MFSD2A, TCF4, WDR18, TIMM13, ZNF420, HIP1, RNF6, TNKS2, KCNB1, ZNF467, AAR2, ARHGEF3, CDC6, EFEMP2, RHBDF1, DIDO1, RETREG1, MS4A3, SYCP1, TOP1MT, WNT7A, TMX4, NTNG2, GPRIN3, SAE1, METTL3, RAB8B, FECH, ELMOD1, USP48, RASGRF2, TMEM273, GRID1, DNAJB14, MAPKBP1, NEFH, NBN, WASF1, KPNA4, MPL, MAP4K1, RDH14, ADGRL2, ID3, ENPP5, RAB5C, BMS1, WDR33, SP4, SLC33A1, USP15, ANKRD17, AJUBA, PIF1, CAVIN3, ICA1L, LRRC32, GORASP2, ZNF696, PIN1, PIGL, NPEPL1, CFAP299, PEX5L, SDHB, SLC25A13, CATIP, CDC42EP1, PHGDH, RPRD2, CYB5R1, MAMDC2, APOL1, CACNB3, HUS1, STMP1, PHACTR4, CDPF1, MRPL42, DRC9, ZNF384, SOCS6, ARHGEF37, ATF1, ST3GAL2, TAF1, C6orf47, GPN1, CACHD1, NUP210, NAT9, ACTL6A, NSFL1C, DPH3, ZFYVE26, IPPK, MAD2L2, PSMC1, SNAP25, ENOX1, SH3PXD2B, RABEPK, CCDC9B, VBP1, MPP2, MAP4K2, SMYD5, RPS19BP1, ADAMTS3, LYN, C5orf34, CTNNBIP1, GALNT4, SAMM50, ZSCAN31, SH3BP2, PYCR2, COG2, CCDC85B, POU3F1, LCLAT1, KIF23, NOD2, ADAM19, PTK2, DRC1, MBTPS2, RALA, DNAJC6, TIPIN, PPP1R15A, PGGT1B, VCF1, KBTBD8, LRRN1, UBE2S, ANK1, REEP4, SEMA4A, BRAF, MBLAC1, PRPF40A, DPY30, SNRNP48, MRM1, TRNT1, C2CD4C, PBXIP1, TMSB4X, RTCB, LIN7A, LSM11, SLC30A6, FBF1, C20orf96, SATB2, EVPLL, SRM, CCL23, CNOT6, THADA, ST6GALNAC5, ICAM1, RCN1, MAN2A1, DNAAF5, NSMF, DDX21, CDC25B, GLIPR1L1, FGF9, SLC35D3, CR1, RFC1, RPA2, TMEM237, WASF3, ZNF385A, PDXDC1, ADRA1D, HIGD1A, DIS3, TMEM203, SLC11A2, FDXACB1, TERF2, ZNF780A, UBA7, PLA2G15, FRMD5, ARHGAP10, MCAT, XPO4, OLFML2A, SYN2, ABCF1, IQGAP2, ZNF280A, NEMP1, GPR84, KIT, PLCE1, RGS19, YTHDC1, WDR36, SLC6A4, C21orf58, WDFY3, TMEM92, HOXB7, KANK2, CCDC9, NEO1, FBXO27, CLCN4, GINS4, KLHL24, UGT3A2, ARAP3, CATSPERZ, ETHE1, PURB, OPHN1, ZC3H3, PSMB5, NPTX2, JMJD6, SLC35H1, APOC2, DNASE2, ZNF92, ARMCX4, CCNE1, MEGF6, NDNF, TPRN, WDR89, SNX8, ST6GALNAC4, NAXD, MIGA2, CASS4, ADAM32, RPL27, KLF8, DHX15, VASN, L3MBTL1, HSP90AA1, BBS9, BTBD2, FAM110B, C1QBP, MEST, NIPSNAP3B, KIAA1191, ZNF829, TRIM37, RFX7, ZDHHC13, ZBTB8A, MTIF2, TSPYL2, TRIM71, ALG14, DAD1, USP38, PPP2R5C, KDM2B, ZFAT, C16orf54, ZCCHC12, TRAPPC1, TAF9B, NXPE3, CD22, DNAJC3, TMCO2, RADX, CCNYL1, USP2, SLC35B1, SPIN4, SCN8A, GRK6, CCDC62, CNOT2, C5orf24, TBL3, RNPS1, AGGF1, RAB4B, RPLP2, NELL2, ZNF701, SFI1, PRSS23, TRMT112, FAM111B, DCAF12L1, HCST, COL18A1, ITGB7, VRK3, ZNF585B, ZNF221, FUOM, DARS1, TRDMT1, RAB5IF, DNA2, B3GNT8, PRNP, CXCL8, SCRN1, NUMB, ROGDI, CDK11A, USP44, MAP2K5, BTAF1, DAB2, CCSER2, DGKH, ATP11A, ENG, INPP5K, TESPA1, ZNF480, AP3B1, UCP2, RIOK2, SLAMF8, ANTXR2, USP5, TSLIG3A, PXYLP1, ZNF804B, TCFL5, SLC45A1, ICAM2, MAPK1, CD44, ZNF532, NSMCE3, KDM4A, TRPM7, FCGRT, DNAH6, BSPRY, FDX2, MAF, C3, NRARP, IPMK, DOP1A, SLC1A3, AGTRAP, ERI3, RAD1, NUDT8, LAMA5, CCDC124, SYBU, GNAZ, MBP, PENK, SACK1B, BNIP1, TMEM39B, DCK, NFATC2, DDAH1, PPP1R2, RHOV, RAB43, BCAM, WDR48, CD1C, HMGCS1, CDH23, PYCR1, ZFP3, HES1, ULBP3, BCOR, ARL8B, MCRS1, POU2F1, NKX2-4, ADPRH, PCYT1A, CPT2, PIH1D2, ARPC3, CDNF, RAB2B, SPATA18, FAM163A, PDCD4, NGRN, EGFLAM, GMPPB, MTSS1, EGFR, RAI1, DHX34, ZBTB18, LOC728743, SLC75A1, GNPDA2, MYBBP1A, LFNG, SYK, KCNC3, USP1, IFT81, NHLRC4, KIAA0040, KIF5B, TPP1, DNPH1, TMEM167A, ELP3, SPEN, CTSZ, AGO2, NAGK, CYB561D1, ARRDC2, IPO9, ZFP30, SLC35F1, CELSR2, NFIL3, RABAC1, RWDD4, PRKDC, MEMO1, SHTN1, MCM5, ZC3H12D, HMSD, SSH1, ZNF85, TUT7, RDH11, CDC23, ZNF577, HPCA, CIAO2A, SOX5, HERC5, SDK2, PID1, DDX3X, MCMBP, GSDME, RHOC, ZNF7, KIF1B, MCF2L2, USP4, DSTN, DMAP1, LRRCC1, SNRNP27, E2F4, TSPAN2, CES3, MDH1B, DSC2, MLLT1, EXPH5, SHROOM1, SERP1, PIP5K1B, LIFR, BCL2L13, FMO5, STK11, MRPS16, HORMAD2, SMARCAL1, AKAP7, CCDC33, UQCRC2, GRK2, MTOR, RAB24, KLF7, ROR2, ONECUT2, GSX1, PDZRN4, NABP2, PLSCR4, VDR, RAP1GAP, SHKBP1, ZNF611, ANKRD11, DTNB, ICAM4, HADHA, CCDC50, HEXIM1, SLC25A48, DDI2, ARMC3, IGFBP6, WDR73, CTH, ARHGEF12, GALR2, ORC5, KBTBD11, CCDC85A, COMMD7, LACC1, CHD4, IKZF5, DUSP2, STAT6, SCML2, TNFRSF14, LSM14B, HES2, TP53, PIM1, SSR4, TSGA10, SOX13, KLF11, ANKRD13D, LOXL2, UNC5B, DENND5A, XAF1, PIK3CG, CMTR1, AK9, TRIM27, PIPOX, ZNF341, PRTN3, BARHL2, GAPDH, BMP8B, BMP8A, POLE3, TREM1, CCNQ, ZNF658, KANK1, NCR3, SLC25A38, NSUN6, PPM1G, LIMK1, CDC5L, KRTAP12-3, ATOX1, FCER2, VPS51, UBL3, CHMP3, SRP68, BDP1, STRA6, CES1, STIP1, ADAMTS2, BIK, PYHIN1, SFRP1, IL15, TMEM121B, ATP5MJ, NKAIN3, ZMYND19, MTHFD2, SLC16A14, GLB1L3, ARL15, BOLA3, DLD, UBASH3B, ZNF416, ADD3, ZNF564, MS4A6A, TEF, DHX57, TRAF3IP3, RAB18, TMEM254, TMEM35B, RPS13, TAPBP, LTBP4, SMARCD3, BTG3, MMP14, AMIGO1, TMLHE, HPS3, GARIN1B, NT5C3B, PRR18, GADD45GIP1, USP12, ZNF43, MYCBP, GADD45G, PDE4B, TRANK1, ZSCAN20, PELP1, TBC1D9B, ACY3, PTPN14, CXADR, DCAF1, NXF1, DISC1, CCDC141, LMAN2L, TNPO2, SRP72, DDX24, HPRT1, CD302, STIL, GRAMD1C, GGCX, C3orf18, TGDS, ARL2BP, STX11, POMT2, MAP2K6, NMNAT3, CCDC88B, LRRC59, CSTF2, SFSWAP, PDE4A, ATG16L1, PTPN11, RFFL, HMGN5, ADORA3, CREB3L2, TBC1D19, TTC21B, NR3C2, IL10, CLCF1, SLC16A9, CAPN1, ZNF778, TRIM21, EXOC6B, SULT1B1, PMEL, AHI1, C19orf73, ARHGAP21, ABL2, ARF1, RAB35, ANGEL1, GPR137, ZRANB3, DMRTA1, FHIP2B, TBPL1, ZNF24, EPHB4, ANKRD13B, IL1RN, DYNC2I2, FKBP14, HIF1AN, MAPKAP1, AGTPBP1, FAM185A, LRFN3, RIIAD1, PPP1R42, SLC2A10, PCLAF, LDB1, RNF8, WDR6, PTCD1, SCIN, SYPL2, LGR4, MAP1LC3C, GOSR1, MED14, MIER1, SPOCD1, CNTNAP2, CASP8, PTPRH, ZNF785, GUCY2D, WNT4, SPINDOC, RBBP6, FOXD3, HS6ST3, YEATS4, FGFR1, CCDC93, LGALS12, OTUD4, RNF40, C11orf58, C1orf159, SET, MSANTD3, TSTD2, AZIN1, SLC16A10, ZFP36L1, SKAP2, SAMD1, EEF1G, UBE2G2, SFPQ, OS9, TMEM67, CALHM2, UBXN2A, CACNA1G, MCMDC2, ROPN1L, CD2, PEX12, CGGBP1, H1-5, TLE1, MLC1, NOB1, FRAT1, MAGT1, EFCAB14, NANS, GIPC3, ZNF329, UTP14A, EBF2, LTV1, DERA, SLC25A42, GNB1, UBE2E2, ZRANB2, METAP2, IMPACT, ETV4, CYBC1, CIAO2B, TRIM36, SLC25A44, ELMO1, ZNF253, ZNF133, FHOD3, SUPT4H1, PLCXD2, GTPBP3, NKAP, CEP89, SELPLG, COA5, ZNF573, PTAFR, FASTKD5, ZNF525, IMPA2, DAPK2, BHLHE41, DHX8, GIN1, DOK7, DNMT3A, UCN2, TLE5, SNX1, FBXL20, SPAST, RAB11A, NYNRIN, AOAH, CZIB, C17orf75, LRRC43, APTX, ARHGDIB, PPM1M, PNOC, PDSS2, TRIM56, TSLIG3B, C6orf118, ST3GAL5, KLF5, FBXL15, DNM1, NOCT, ALOX5, ZNF629, RPL39, LIMS1, PTP4A1, TRNP1, API5, TMEM266, RFLNA, SLA2, KCNT1, ZNF14, RPP25L, RGS3, PWP2, ZNF319, MARS2, CD86, IDH1, ALDH5A1, NRG2, PSAT1, BCKDK, RBM23, BAG6, KCNK9, TNFSF4, TRIM23, RALY, ITPRIP, CRBN, COQ3, GABARAPL2, SLC7A5, TMCO1, PC, PMF1, CCDC150, TCHP, FCHSD2, XPO7, TENT4A, GREB1L, WWTR1, OSBPL1A, TBC1D14, RFC5, ARG2, PIP4P2, C15orf40, ZNF121, ZNF700, PNPLA8, TSSK6, VPS72, AGBL2, AP2S1, ANKS3, TET2, CECR2, ABHD16B, PLXNB3, PFKL, WDR46, JMJD8, HEYL, PACSIN3, SERPINB8, TSC22D4, ZKSCAN3, RNF146, FBXO46, STX12, WBP1L, CD84, MACF1, ACAD11, NANOS1, PRAM1, ATF7IP, MPPED2, CDK19, UTP25, TCP11L1, ZNF672, SDHAF4, COPS6, ZNF426, FXYD2, BNIP2, MRPL4, CNN2, OR52W1, SLAIN2, SLC37A4, PACRGL, LYPD6, COLGALT2, TPM3, FXR1, PSMD8, COX17, ACIN1, NME9, ZSWIM1, ZC3H13, DBNDD2, SAMD13, WDR44, IDO1, PTER, PDSS1, ZBTB35, PRODH, SLC35A2, RGMA, TSPAN13, AMACR, SOWAHD, THY1, SCAF1, DHRS9, CDH17, DRC8, RASSF5, TAMALIN, SNX29, KIAA0586, USP16, LRRK2, CRELD1, ANXA11, BPTF, COCH, TWIST1, GATAD2B, POM121, LAT2, NR4A1, CASC3, NEUROG2, STPG1, RAB33A, SIX4, WFDC3, CCIN, OVCA2, USF1, COPE, GNPNAT1, PNKP, SIRT5, HS3ST3B1, PPIL3, C2, MANF, PEX5, ATXN7L3, SLC25A39, DLST, MRRF, MRPL45, CCDC77, DHX40, TSC22D3, FIBCD1, FAM168B, NXNL2, HLA-DQB1, ST7L, PTTG1IP, HRCT1, NRAS, RAB9A, THUMPD1, PNPT1, SCLY, HAUS8, MAN2B1, MID1IP1, ATXN7L2, KIN, SLC48A1, GPATCH3, LONP2, PARD3, COLGALT1, FMNL3, CCL5, FAM124A, NEUROD4, MEGF11, CTPS2, SMIM13, BMERB1, RAB21, SDF2L1, MEF2A, SLC9A6, PCDH1, TGFBR3, RSL24D1, SPRYD4, CORO2A, PRKACA, WDR83OS, GLI4, KLF6, CANT1, SLC17A5, NRBP2, PIR, NCF2, ALX1, SAMHD1, SBDS, OSTC, MYADM, CDC25A, CDKN2D, BRI3, CABYR, EEA1, RNASE2, TMEM229A, SMIM5, EBAG9, SNX15, CYRIB, JPT1, LILRB1, ACOT12, COPS3, COQ6, SLC22A31
